Paper: PMC8056044
Source: Rummagene, which extracts columns of genes from supplementary tables. Genes are given as human symbols even where the study used another organism, and not in the table's order.

Column: Data_Sheet_1.CSV--Nominally_Significant_Genes
Caption: nominally significant genes and three genes that reached a Bonferroni–Holm corrected, genome-wide significant p-value (**Supplementary File 1**)  List of Hippocampus Volume Significant Genes  Click here for additional data file
Genes (333): LMNTD2, HAND1, MATN2, G0S2, INMT, RASSF7, PRR30, ATP6V1G1, SLC45A2, NRCAM, OR8D1, FUCA1, SH2D7, POLR2A, PRB4, CELA3A, S100P, HSPBAP1, NUP54, MBD3L5, ADAT1, SPMIP9, SLC35G6, FKTN, HDAC3, DSTN, TBCE, PCDHGB1, SMIM1, NDFIP1, DNAJC17, THAP6, PNPLA8, FAM162B, PCDHGA6, NACC2, ZNF282, ERICH5, FSD1L, NCLN, ARL1, TRAPPC10, GPR155, MCRIP2, HMGCL, E2F7, TEX36, ASAH1, PRAC1, PCDHA13, APOC1, PKIG, HORMAD1, HIVEP2, CARD10, OR8G5, PITPNM3, GRIN2B, PTPN18, MAK, PSMD14, RPL19, ABHD5, SCRN3, IPO4, PCDH8, UCK2, PLD2, GP1BA, URB2, PCDHGA5, MBD3L4, DYNC2H1, PCDHA5, PCDHA3, MCTP1, YWHAH, PCDHGB4, SLC4A4, ART3, ZNF425, RNF39, SMYD3, PARP14, TUBA3E, VLDLR, TSC1, HSPA14, PRAC2, ZNF786, P2RY14, BANK1, ARL14, RERE, PCDHA8, OR4F15, SNAPC3, PCDHGA7, WDR90, OR8B2, F5, PPP2R2A, PREB, LKAAEAR1, NPC2, NOVA2, GPR68, PPFIBP1, GCH1, RHBDL1, DENND4C, PCDHGA2, SNX2, STMND1, ADRB1, GFRA4, PICALM, TMEM74, RNF145, ZFYVE19, ZNF462, H3C7, ZNF540, SLC49A4, ZFP57, PLCD3, PCDHA9, TRIM39, PCDHA4, LYPLA2, ATP6V0A4, ANKIB1, HOXB3, PCDHGA9, H2BC9, ISCA2, SULT4A1, TMEM52B, PCDHA6, MRPL27, C15orf62, RPP21, CHST6, GABARAPL2, PUS7, LRRD1, GSTA5, TACC1, ZNF607, ALDH9A1, APOE, UGT2A1, ZNF239, GPC5, SLC35D3, PML, SLCO3A1, ODAD3, CCDC61, AREG, KHDRBS2, SEMA5B, CLIC6, INO80B, TMPRSS6, TMEM63C, SCGB1A1, LHFPL6, ZNF77, SHLD1, C6orf120, HHIPL2, BZW1, CYP4F3, CCDC74B, SLC6A17, PCGF1, ETS1, TNFSF8, NKX2-3, CIPC, STOML1, PRR4, PCDHB14, INTS7, EREG, PIK3C2B, MOGS, GCM2, BACH1, SLC1A7, PCDHGB2, GOLPH3L, KIF5B, PTX3, SMARCE1, PPP1R11, PCDHAC1, LDAH, MYBPHL, TLL1, TCF23, CFDP1, IER5, PSMD6, CNR2, SMPD4, ELL2, CD300LD, DNTTIP2, ZNF398, UCN3, RAD18, RINT1, XPO1, PCDHGA8, FUT5, MSC, WIF1, PFN1, CYTIP, OR8B3, CDNF, PCDHA10, MYT1, PCDHA1, NKAIN4, TOMM40, AAGAB, PCDHGA4, PCDHA2, MZT2B, CORO6, CIRSR, UNC93B1, HACE1, SLC9A1, SERPINA3, NANOS2, CER1, ZFP30, NEIL2, CELA3B, CACNG7, FAM241B, GBP6, OR8G1, PCDHGB3, ZNF790, LHFPL4, PCDHA11, PCDHGA3, LEMD3, RTBDN, IMP4, STK32A, BTLA, PIANP, PRIMA1, GALE, POLR1H, RPL30, ZNF510, KDSR, TFB2M, PPP1R1A, BATF2, MINDY4, ZNF571, CYGB, HCRTR2, RNF167, RSF1, NUP214, OLFML2A, HOXB13, PCDHA7, PAK2, MRGPRX4, DIAPH1, UGT2A2, AP3M1, UTP20, MR1, AQP9, MBP, C18orf63, VEPH1, RGS7BP, KRIT1, PCDHA12, DOCK2, POLR2B, SMG8, MAMDC2, C1orf162, PCDHGA1, SLC25A11, PARP8, SELP, PPP2R2D, GIGYF1, BNIP3, ZDHHC22, BIRC7, KRTAP4-5, COX6C, ZNF706, ADA, TUBB2B, RNF24, ZBTB4, KRTDAP, TOPBP1, C3orf52, SLAIN1, PRKCSH, TAF5L, IQSEC1, DTL, GPR78, NECTIN2, LBX2, TMEM170A, DMKN, ZNF333, FREM1, PPP1R14D, WBP1, RHOT2, FAM107B, KRABD2, GRIA1

Column: fgene-12-625246.nxml--Gene
Caption: of the top-10 genes have not been previously annotated to the disease (Tables 1, **2**)  Brief descriptions of the top genes according to the combined score for the amygdalaPRKCSHTOMM40 (29107063)PAK2SRGAP1UBE2J2KAT5EDF1ENAHZNHIT1APOE (29107063)
Genes (10): APOE, SRGAP1, PAK2, PRKCSH, ENAH, KAT5, TOMM40, ZNHIT1, EDF1, UBE2J2

Column: Data_Sheet_3.CSV--Nominally_Significant_Genes
Caption: had 735 significant genes, while a Bonferroni–Holm corrected p-value yielded 28 genome-wide significant genes (**Supplementary File 3**)  MetaGWAS Significant Genes  Click here for additional data file
Genes (724): RTN2, EZH2, SPMAP2, ELOA2, SYN2, FBXO46, INO80E, TPCN1, LARGE2, IL20, ATP8B3, FUT3, HLA-DQA1, IGIP, FIMP1, CR1, USP6NL, B4GALT3, SLC24A4, EIF4G3, LRRC25, MARF1, TMEM259, OCA2, CDKN2C, DYDC1, ZFP91, FIBP, TNXB, CLIC1, LILRA5, PRMT5, FRAT1, HLA-DRA, CADPS, RCN2, CA7, HAX1, DRC10, PVR, HARS2, SPARCL1, OBSL1, TOM1L2, OR2T11, ZNF594, CSNK1G3, ANXA2R, LPXN, PVRIG, BAALC, VAV1, GHITM, KLF16, PMM1, FBXL19, PLXNC1, HAUS4, POLR2E, DYNLRB2, ZMAT2, PSEN1, ZNF646, C4B, MGMT, PDK4, QPCT, PMM2, ZSCAN9, GEMIN7, LIAT1, TMEM263, LARP4, LRRC75B, BAG6, TMEM198, METAP2, GMFG, ALDH8A1, OR5C1, ABAT, MUS81, PEX11A, ZSCAN21, C1QTNF7, TRIP6, PRKCB, TRPM7, MESP2, GPC2, IGF2, C1orf116, EXT1, GINM1, MAMSTR, ITGA2B, CD2AP, SYK, KLRC2, CLCN1, ART1, POU2F3, MYO1E, VASP, SCARA5, HTRA1, MYO18A, RNF43, APOE, ZSCAN26, NME2, SLC38A7, PPIL6, PTCH1, STAG3, MESP1, SRF, STX1B, CTF1, MOB3C, GPR4, MAT1A, PSMB11, USP21, SPMIP2, REXO1, IL34, APH1B, NRIP1, SLMAP, HLA-DRB1, PHOSPHO1, ACMSD, SOCS3, PFN1, YOD1, SRCAP, AP4M1, TBC1D7, TRIM4, HAVCR2, TRIM26, TRIM47, FKBP5, RIN3, ERCC2, SNX32, TRIM49D2, TRAPPC6A, BCL3, CHURC1, LSM12, APP, ORAI3, TRABD, STXBP4, SLC6A13, CD164, CHRNA2, TP53INP1, KDM4B, STX6, ZKSCAN1, CLTA, ADAP1, FOSB, TEDC1, FAM241A, DOCK7, RPN1, PRR11, PAPLN, KLHDC9, PEX16, MYO15A, UBE2L3, MCCC1, CR1L, CEACAM19, BCL7C, BCAM, UBN1, SPI1, NBEAL1, PGM2L1, RAB21, DENND4B, ZDHHC19, TANC2, SRA1, MS4A3, MS4A4E, AJUBA, RFK, CKM, FOXA3, CD55, TLCD3B, KATNAL2, ZNF629, GREB1L, MSH5, ZBTB24, C6orf47, ZSCAN23, SEMA3F, GCNT7, FUT6, SLC39A13, MINK1, FKRP, PINX1, ADGRE2, ACSL1, CLPTM1, FAF1, KCNN4, HTR1F, GNAT1, WDR18, DMRTA2, FREY1, SH2D5, NT5C3A, FAM209A, FOSL1, MARCHF5, NUP88, ABCA7, COPS6, CTSW, RAB5IF, NPFFR1, PTK2B, BTBD3, WDR81, PRSS36, TSPAN14, HSPA4, FUT1, WIPI2, PSMD12, TPBGL, NKAIN1, FERMT2, TMEM184A, CA12, LIPC, TAS2R41, DEFB114, DRC3, CLASRP, XRCC6, BLNK, PUM1, LHFPL2, OOSP2, SPRY2, IL40, OXTR, HNMT, MS4A6A, ZNF652, TMEM265, NANOS2, SPAG7, MAFK, ZNF839, STRN4, LTBP4, TSHB, TREML2, TM4SF18, FRY, VKORC1, EPHX2, CSTF1, ATF5, RTF2, EPC1, CEACAM16, TRNAU1AP, PRSS53, ZSCAN31, EXOC3L2, ASIC4, PURA, TAOK2, RELB, CUL9, MED10, DRG2, HLA-E, SAMD13, SNAP91, GPATCH8, PILRA, C12orf71, SCARA3, PAIP2B, FAM193B, SUPT4H1, RASGEF1A, RNF40, SLC25A11, PPP1R13L, IL24, NHLH2, CR2, ENO3, ARHGAP45, ZNF703, PPME1, PSMC6, ASPHD1, LACTB, CSNK2B, MICAL1, RAET1E, HLA-DQB1, MBOAT7, C1orf185, GRAMD1B, STYX, WDR93, RBM23, SLTM, TMCO6, STRADB, CUL1, DDX54, ASB14, GDPD3, TAF6, MBIP, BTNL2, CARF, SNX1, ATPAF2, SRGN, GRIN2C, GPR141, OR4K1, OPA3, ERCC1, CHPF, CCDC62, DEFB113, NAE1, TSBP1, GNPNAT1, ANPEP, NIT1, UFC1, MCM7, LAPTM5, RGS5, ATAD2, PRL, ITGAX, EFEMP2, IK, OR51F2, HMG20A, NYAP1, CAMTA2, SLC4A9, NECTIN4, GPANK1, GDF15, TBX6, GRIN3B, CYP21A2, SMG8, ITGAL, FAM219B, YPEL3, INF2, TRIOBP, CDH24, G6PC3, NRF1, DDX41, PPP4C, KPNA2, SPPL2A, FOXO3, NAGS, VMAC, EFNA4, LASP1, DELE1, CARHSP1, ABHD16A, STOML3, QPCTL, EPHA1, ZNF180, PPP1R37, LILRB2, ACE, USP6, TOMM40, HLA-DOB, CCDC6, HIRIP3, PLCH1, PPOX, TSPOAP1, USP1, RAI1, ZNF638, MARK4, APOC4, KIF21B, SLC52A1, SDR42E1, DOC2A, EPS8, UBA7, PRKD3, CCDC85B, MALT1, AP1AR, MTSS2, NUP62, ASCC3, PRR14, CNTNAP2, TRAIP, ZNF366, CD101, GP1BA, ZNF664, NDUFAF7, NT5C1B-RDH14, ZYX, MAP3K7, TIMP4, RBMS1, POLR1G, ZNF768, FCMR, ODF1, GPX2, MYO1C, LGALS16, GDPD1, ZKSCAN3, TAS2R60, MINDY2, ADAMTS4, INCA1, NRTN, NKPD1, RASIP1, SLC38A12, RBCK1, LATS1, TMEM230, VPS37B, TSTD1, PFDN2, PDE4B, PSMC3, SCIMP, PFN3, CD33, TAP2, GHR, NUP50, PSMC3IP, APBB3, RPAIN, SREBF1, FAM171A2, SLC16A3, HP1BP3, RAPSN, ALDOA, EPHB4, LYPD5, CAPS, MMP13, EML2, SYMPK, PGBD1, ABHD10, CTSH, GMPPB, SLC7A9, INPP5K, CBLC, FRAT2, CCDC92, ARHGAP30, TREML1, USF1, LY6G5B, SHKBP1, STX4, HIP1R, PFKFB2, IL37, RNF111, ZNF668, ANGPTL3, B3GLCT, MRPL55, ATP13A2, KCTD13, APOC2, MBLAC1, TOMM40L, FCER1G, PITPNA, PSMB5, SATB2, PCDHA1, C16orf82, ZHX1, CARD19, ILF3, NECTIN2, OR2AE1, HBS1L, SORL1, APPL1, KIF1C, DESI1, DOK3, LAMTOR4, WDR55, GNGT2, TMEM106B, P4HA3, APOC1, PPM1N, CASS4, ICA1L, NCK2, INS-IGF2, COG7, LMAN2, TRAPPC10, MRNIP, CFAP300, RNF214, COX5A, ZBTB8B, UBQLN4, PHLDA3, AP4E1, HESX1, BPTF, STAC3, RGS14, TSEN34, RABEP1, MS4A6E, HLA-DRB5, SIX5, USP8, CYB561, GID4, FAM135B, TRAK2, SACK1A, ANKIB1, ENAH, PICK1, HBA2, PSTPIP1, KCNJ3, PPP1R17, TMC4, KRIT1, SLC34A1, PRR12, KLC3, BMPR2, TIFA, AZGP1, FHIP1A, ADSS1, ZMYM2, MEIOSIN, CEACAM20, PIGG, C1orf35, GJC3, SHC3, RITA1, CD93, AMIGO3, INAVA, ITGAM, GPC5, SETD1A, HBA1, NUP43, SLC12A9, SQSTM1, RSPH6A, AP2A2, EIF4E, HBEGF, MLX, CCNT2, CADPS2, KAT8, RAPGEF2, C14orf93, PLCG2, SMIM22, ZSCAN12, TNS3, SCG2, CLU, SAMSN1, KCNH6, LRFN1, ZNF229, APOM, DEDD, NR1I3, TSPO2, C2CD3, TRIL, NME1, MAPK8IP1, DYNC1LI2, C17orf107, CDC5L, TERB1, TREM2, ABI3, HARS1, SERPINF2, DMPK, TBC1D31, EIF4EBP3, NDUFA2, GALNT10, GAL3ST4, FBRS, SUSD3, GRIA1, ZC3HAV1, NME1-NME2, INKA1, CNPY4, CAND1, SAMD4B, WAC, FBXO24, OPN4, CIAO2A, GNL1, MS4A4A, PRKD1, BCKDK, C8orf76, DND1, TMEM219, HSD3B7, CHID1, VAC14, IZUMO1, C17orf58, MS4A2, CALHM3, NDUFS2, TSC22D4, WDR12, PHB1, ADAM10, ZNF232, NT5C1B, ZCWPW1, LY6G5C, CEP89, SLC1A5, HEXB, TMEM101, DYDC2, ZHX1-C8orf76, USP50, BLOC1S3, PRSS8, SUSD1, AXL, TMEM186, IGSF23, HBQ1, APOA2, CDHR4, CNN2, PLEKHA1, RNF167, FAM131B, PRR3, NPIPA7, AGRN, SPATC1, RPE65, DMWD, TRAPPC14, ZNF3, BIN1, ZFP3, PICALM, UNC5CL, FUT2, STK4, MYBPC3, C1QBP, ZNF296, PROK2, NME8, CHRNE, RAB8B, GLCCI1, LMBRD1

Column: Data_Sheet_3.CSV--Bonferroni-Holm_Corrected_Genes_that_reach_Genom-Wide_Significance
Genes (28): MS4A6A, SLC24A4, CBLC, APOE, CEACAM16, IGSF23, CLPTM1, EXOC3L2, ABCA7, BCL3, APOC2, CEACAM19, TOMM40, BCAM, CLU, APOC4, PICALM, CNN2, RELB, NECTIN2, MS4A2, APOC1, BIN1, PVR, MS4A4E, PPP1R37, TRAPPC6A, BLOC1S3

Column: Data_Sheet_2.CSV--Nominally_Significant_Genes
Caption: nominally significant genes and 1 gene that reached a Bonferroni–Holm corrected genome-wide significant p-value (**Supplementary File 2**)  List of Amygdala Volume Significatn Genes  Click here for additional data file
Genes (274): EDF1, TFAP2B, MAP3K11, SARNP, GP1BA, B3GAT2, ZNF687, AP3M1, TRABD2A, ROR2, CLEC12B, TSC1, ELP2, ADH5, DPRX, MMP19, SH3TC2, GALT, SCNN1D, RNASE8, EGLN2, SRGAP1, OR10A7, ATP6V0A4, CYP51A1, ARL1, AUTS2, PTX3, NABP1, CD63, VEPH1, UBE2J2, DDX46, PSMB7, KHDRBS2, RASGEF1B, C1QB, RDH5, STARD7, NDUFS1, SH2D7, MUC13, PATE1, NBPF1, PRB4, GPR87, TRIM14, MR1, ZNF425, ANKRD27, SLCO6A1, CEMIP2, CDH11, COX6C, N4BP1, C15orf62, UTP20, IER5, OSTC, PLEKHH2, SNX2, ELF2, PRDM15, NANS, MALRD1, CPD, IKZF4, AASDHPPT, PLEKHA5, ZNF197, OR6C74, CARD10, PSMA1, ODAD2, PSMG1, HSPA14, UBL4B, POLG, LRRD1, RPS12, POU6F2, SLCO4C1, ARIH1, NECTIN2, ANKIB1, BIRC7, MIB1, PAK2, TNFSF8, CIB2, RNASEH2C, KNL1, CAMLG, GFRA4, GRB10, FAIM, CYP2A6, TCF23, MAML1, DHX37, SLC2A6, POLR2B, WDR41, FAR1, MYBPHL, TMEM33, CER1, CLCNKB, OR9K2, XPO1, SLC22A23, ELL2, PTPMT1, KRIT1, ACTR8, DNTTIP2, TMEM202, NOVA2, SMG6, LRRC32, CD27, PSD4, RGS9BP, ZNF35, APOC1, LHFPL6, FANCI, GGN, ZNF77, PCDHB13, HEXA, ADH4, OR4F15, GUCY1B1, SEMA5B, NUP54, APOE, NUDT19, CYP2J2, PTPN18, SELENOK, PARP8, ENGASE, NDST1, KAT5, C1orf216, DEFB110, XKR6, PRIMA1, LHFPL4, ZNF398, ENTHD1, IGFL4, SLC4A4, KBTBD4, PRR30, ZNF445, AGO4, FKTN, ECPAS, PIRT, ICE1, BLOC1S4, GOSR1, REG4, NR2C2, GFI1B, NDFIP1, LTC4S, HSPB7, SIGMAR1, TOMM40, SYNDIG1, ETAA1, ENAH, IL11RA, PML, PLCD3, OR3A3, OR8G1, IMP4, SHISA2, CDNF, DUSP23, ADAMTS13, ODAD3, MGAT4B, PITPNM3, ARID3C, PALM, MFNG, CLEC4M, EXOSC7, INTS7, PIK3CB, CLEC3B, TMEM74, HOOK1, LY75-CD302, GOLGA6B, FAM131C, DEFB112, AKAP9, CES1, PRKCSH, EHHADH, DNAJC17, MUC4, IDH3A, HMGN1, KBTBD3, CYP8B1, FSD1L, TMEM268, DCTN3, DBX1, SEC24A, MYPOP, NEK6, CCL27, PDS5A, SPRED3, LY75, S100A11, CLSPN, THEMIS, GCHFR, MRPS25, HEMK2, BLOC1S1, MDFI, CCDC61, EDN1, EXOC8, C1GALT1C1L, DDI1, PSRC1, GOT1L1, HK1, NEIL2, ZNF706, LRFN2, CLEC1B, HIVEP2, KCNK7, BRWD1, ZHX2, MRPL40, KDSR, CCNE1, SELP, SMPD4, BEND4, FAM241B, APOBEC3A, ADGRB2, SLC39A6, CD28, ACBD4, CELF1, P2RY13, GRAMD1C, JAG2, NANOS2, ADRB1, ADH6, CACFD1, RELL2, NCLN, SPINK7, MZT2B, ADAMTS7, ZNF660, LSG1
